Paper: PMC9927920
Gene lists read by software from the paper's tables and supplementary files (Rummagene). Names were converted to human gene symbols, whatever the organism studied; row order is not kept.

Column: JEV2-11-e12240-s006.xlsx-hBMSCs-Unnamed_1
Caption: (Figure 4a). A detailed list of these proteins can be found in Supplementary Table **S5**  SUPPORTING INFORMATION  Click here for additional data file
Genes (32): ACTB AKT1 AKT2 ARHGEF1 ARHGEF12 F2R FYN GNA13 GNAI1 GNAI2 GNAI3 GNAQ GNAS ITGA2 ITGB1 ITPR2 MAPK1 MAPK3 MYL12B MYLK PRKACA PRKACB PRKACG PRKCI PTGS1 RAP1A RAP1B RHOA SNAP23 SRC STIM1 VASP

Column: JEV2-11-e12240-s006.xlsx-hASCs-Unnamed_1
Caption: (Figure 4a). A detailed list of these proteins can be found in Supplementary Table **S5**  SUPPORTING INFORMATION  Click here for additional data file
Genes (26): ACTB ARHGAP35 GNA13 GNAI2 GNAI3 GNAQ GNAS ITGA2 ITGB1 MAPK1 MAPK14 MYL12B MYLK PIK3CB PPP1CA PPP1CB PPP1CC PPP1R12A PRKACA PRKACB RAP1A RAP1B RHOA ROCK2 TLN1 TLN2
